Paper: PMC13582760
Gene lists read by software from the paper's tables and supplementary files (Rummagene). Names were converted to human gene symbols, whatever the organism studied; row order is not kept.

Column: 43556_2026_584_MOESM2_ESM.xlsx-S1a_Ca922_DEG-Unnamed_2
Genes (100): CCL20 CTAG2 IL23A CCNP CD82 GPX3 HLA-DPA1 SAA1 APLP1 MAGEB6 PAEP SLC16A2 SPN PMEL COL20A1 CXCR1 CXCL11 LOXL2 IFNL1 PTGS1 VCX TM4SF18 CPZ COL4A1 L1CAM SELENBP1 TCN2 SEMA3G CDH2 SLC16A4 CES1 SLC22A31 HLA-DPB1 PDIA2 DERL3 SLC15A3 EFEMP1 MMP9 FN1 MZB1 LDLR PDZK1IP1 ACSL5 CFAP299 CD40 SSC4D MAGEA6 MAGEA3 CSAG1 ACTG2 SEMA3C SUSD2 MAGEC2 UCHL1 MST1 CGREF1 ICAM2 CSF1R ANG TREML2 MAGEA11 GPRC5B SPARC SERPINE2 CYP4F2 IGF2 HPN MAGEA8 FICD SLC16A12 ADAM19 DDR2 PLAT NXF3 NKAIN4 DPYSL3 TRPV3 CCBE1 SLC13A4 C3AR1 FAXDC2 SLC43A2 TNFSF15 CD3D IFI6 CPA4 MTUS2 FMR1NB SSX3 RASGEF1A C3 CXCR2 MAGEA9B TEX13C BAMBI TIE1 RNASE4 COL16A1 PNMA5 NALCN

Column: 43556_2026_584_MOESM2_ESM.xlsx-S1b_HSC3_DEG-total_gene_57
Genes (55): PI3 IL1R2 TNFRSF19 PLAT PSTPIP1 THSD7B TMEM200A S100A4 COL1A1 TIE1 AEBP1 ACOX2 PADI3 ABI3BP HIF3A MME H3C8 PRR20G LIMS2 P2RY6 MYEOV ESM1 THY1 IL2RG SIX2 GJA1 ORM1 CD248 COL14A1 IFI27 TIMP3 PNMT BST2 SERPING1 PITPNC1 TRPV2 UCHL1 EGFLAM CCL26 TNFSF9 UPK3B COXFA4L3 CALHM3 PNMA6E FBXL13 CRYGC ATF7IP2 CD74 GCNA VIM MAGEB2 BEX1 HAPLN1 KRT13 MYO1G

Column: 43556_2026_584_MOESM2_ESM.xlsx-S1c_OSC20_DEG-total_gene_18
Genes (17): IL20 IFI27 PRKN GPRC5B CYP1A1 SPTBN4 GCNA RSAD2 H2AC6 ACVRL1 DHX58 BMF OASL PRR20G COXFA4L3 SRGN AEBP1

Column: 43556_2026_584_MOESM2_ESM.xlsx-S1d_YD10B_DEG-total_gene_106
Genes (104): PNMA6E PTGDS PYY ANXA3 LCN2 OLAH AQP1 KRT80 FYN THY1 CACNA2D4 APOE CREB5 GAGE2A PTGES STEAP1B DNAH11 EZHIP SELENBP1 CD79B CTAG2 CTSH MAGEA3 GPX3 ROBO4 AEBP1 NOS3 SUN3 GSTM2 TGM2 BEST1 CD163L1 CYP1A1 NIBAN1 KRT81 LAMP3 MAGEA12 ANGPTL4 PRAC1 QPRT HSD11B1 AOX1 COL6A3 ELN ATP2A3 CTCFL MAGEA4 NGF RPL39L HKDC1 PAGE5 MAGEA1 DGKI DUSP23 NLRP2 GAL MAGEB2 CDH4 MAP1LC3A FUOM SSX3 SLFN5 PNMA5 PCDH1 AP1M2 ENG SMIM22 SFRP5 IL6 ITGAX ZDHHC2 GSTM5 CYP24A1 CSAG1 ANPEP IFI27 MAGEA9B MT1A GRAMD1B SPANXD SLC16A4 UCHL1 MYO1G XAF1 ALPG BATF NPR2 EMC10 PON2 SUSD3 GSTM1 P2RY6 MAGEA11 HCLS1 PI3 TNFSF18 SPANXB1 CYBA GAL3ST1 SPON2 DNAI4 PAGE1 SPINK1 TLR2

Column: 43556_2026_584_MOESM2_ESM.xlsx-S2-112_gene_list-Genes
Genes (108): SERPINE2 PNMT ATF7IP2 CSAG1 LOXL2 HIF3A PAGE5 CES1 SLC43A2 GCNA GAL SPON2 NALCN ZDHHC2 NPR2 AEBP1 GRAMD1B RNASE4 LDLR L1CAM CCNP ANG ATP2A3 CD40 H3C8 CTSH DGKI ELN KRT7 SIX2 HLA-DPA1 THY1 GSTM1 FN1 LAMP3 NKAIN4 EGFLAM EMC10 ACVRL1 PMEL SRGN TLR2 GPRC5B TNFSF9 DUSP23 NLRP2 FMR1NB PITPNC1 FBXL13 TNFRSF19 BEX1 UCHL1 BAMBI ESM1 THSD7B MAP1LC3A GAL3ST1 GPX3 IGF2 STEAP1B PDIA2 DERL3 DNAI4 SLC16A2 SLC16A12 SELENBP1 CPZ COL4A1 PADI3 CYP1A1 COL14A1 P2RY6 BMF VIM MAGEA3 H2AC6 MT1A PCDH1 NGF PRR20G RASGEF1A FYN CYP24A1 PYY ANPEP MST1 COXFA4L3 LIMS2 CGREF1 CDH4 TMEM200A ADAM19 ADAMTS16 CTAG2 SLC22A31 CD248 SPTBN4 FICD FUOM PNMA6E MAGEA11 PRKN DNAH11 CDH2 DPYSL3 SLFN5 CXCL1 CD82

Column: 43556_2026_584_MOESM2_ESM.xlsx-S2-Ca922_DEG-total_49
Genes (48): NALCN COL16A1 LOXL2 LDLR SLC16A12 FMR1NB SLC16A2 COL4A1 SELENBP1 BAMBI MAGEA3 FN1 PMEL CDH2 CGREF1 GPX3 SLC22A31 HLA-DPB1 DERL3 DPYSL3 CTAG2 RNASE4 NKAIN4 CCNP CD40 L1CAM RASGEF1A CCBE1 EFEMP1 CCNA1 MAGEA11 GPRC5B ANG CES1 SLC43A2 HLA-DPA1 NT5E CPZ SERPINE2 ADAM19 CSAG1 CD82 IGF2 SLC15A3 MST1 UCHL1 PDIA2 FICD

Column: 43556_2026_584_MOESM2_ESM.xlsx-S2-HSC3_DEG-total_31
Genes (30): THY1 GCNA FBXL13 COXFA4L3 PADI3 TNFSF9 P2RY6 CCN2 THSD7B H3C8 UCHL1 SIX2 HIF3A AEBP1 EGFLAM VIM PRR20G CD248 COL14A1 ESM1 PITPNC1 ATF7IP2 PNMA6E TMEM200A TIMP3 BEX1 TNFRSF19 LIMS2 PNMT MAGEB2

Column: 43556_2026_584_MOESM2_ESM.xlsx-S2-OSC20_DEG-total_12
Genes (12): GCNA CYP1A1 PRR20G AEBP1 BMF SPTBN4 ACVRL1 PRKN COXFA4L3 H2AC6 GPRC5B SRGN

Column: 43556_2026_584_MOESM2_ESM.xlsx-S2-YD10B_DEG-total_59
Genes (57): TLR2 MAGEA3 PON2 SUSD3 CTSH MT1A AOX1 THY1 DNAH11 SPON2 DGKI GSTM1 LAMP3 MAGEA11 ANPEP ENG STEAP1B SLFN5 ATP2A3 NLRP2 FUOM DNAI4 KRT81 ELN GRAMD1B P2RY6 IL6 PCDH1 ANGPTL4 UCHL1 MAGEA1 CYP1A1 PAGE5 ANXA3 ZDHHC2 TGM2 CDH4 MAP1LC3A MAGEB2 NGF MAGEA12 CYP24A1 CTAG2 GSTM5 CYBA SFRP5 AP1M2 CSAG1 NPR2 FYN DUSP23 GAL3ST1 NIBAN1 EMC10 GAL GPX3 PYY

Column: 43556_2026_584_MOESM2_ESM.xlsx-S3a_50_genes_for_RT-PCR-Unnamed_1
Genes (47): PRR20G UCHL1 SIX2 PDIA2 GRAMD1B IGF2 SPON2 CPZ GCNA ACVRL1 CD248 GPX3 BAMBI ANG DGKI NLRP2 AEBP1 HLA-DPA1 GPRC5B MAGEA11 CTAG2 FUOM BEX1 MT1A FMR1NB PRKN SRGN NKAIN4 CDH2 COL14A1 GAL3ST1 COL4A1 FBXL13 RASGEF1A COXFA4L3 VIM DNAI4 THY1 ADAM19 PNMT ADAMTS16 CD40 THSD7B ANPEP SELENBP1 CD82 LAMP3

Column: 43556_2026_584_MOESM2_ESM.xlsx-b_25_genes_for_MSP_analysis-Unnamed_1
Genes (25): PRR20G SIX2 IGF2 VIM DGKI DNAI4 BEX1 UCHL1 HLA-DPA1 ADAMTS16 ANG COL14A1 CCN2 COXFA4L3 CDH2 NLRP2 THSD7B GRAMD1B PNMT THY1 GPRC5B ACVRL1 BAMBI GPX3 ADAM19

Column: 43556_2026_584_MOESM2_ESM.xlsx-S5-Primer_list-Table_S5_List_of_primer_sequences
Genes (14): UCHL1 GPRC5B GPX3 COXFA4L3 BEX1 BAMBI SIX2 ADAMTS16 CCN2 COL14A1 PNMT ANG IGF2 THSD7B
